Paper: PMC8725568
Gene lists read by software from the paper's tables and supplementary files (Rummagene). Names were converted to human gene symbols, whatever the organism studied; row order is not kept.

Column: 13058_2021_1484_MOESM1_ESM.xlsx-Supplementary_Figure_1-Unnamed_12; 13058_2021_1484_MOESM1_ESM.xlsx-Supplementary_Table_2-Unnamed_6; 13058_2021_1484_MOESM1_ESM.xlsx-Supplementary_Table_4-Unnamed_6
Caption: and in the Additional file 3: Methods. We included invasive cases and controls from 8**1**  Additional file 1. Figures S1 and S2 and Table S1-S4. This file contains supplementary figures 1-2 and supplementary tables 1-4
Genes (42): CUX1, TNFSF10, KLF4, RIN3, MAP3K1, RCCD1, RSBN1, CCDC40, TRPS1, DYNC1I2, PEX14, INHBB, TBX3, TCF7L2, GATA3, EP300, TGFBR2, ZFP36L1, OSR1, ZBTB38, IGFBP5, EXO1, DUSP4, MYC, TNNI1, WNT7B, KRIT1, BRCA2, FOXI1, NRIP1, EBF1, TOX3, SETBP1, ATF7IP, KCTD1, CDKAL1, CCNE1, TLR1, FGFR2, MRPS18C, NTN4, KLHDC7A
